Gene lists read by software from the paper's tables and supplementary files (Rummagene). Names were converted to human gene symbols, whatever the organism studied; row order is not kept.

Genes (863): REV3L, B3GNT3, GAS7, LATS2, PLA2G4A, WIPF3, MSANTD2, B4GALNT3, VWCE, KCTD16, SLC38A12, PODNL1, DLGAP1, EHMT1, LMO7, GRHL1, TRAPPC4, TRIM2, PAICS, TYW1, PPFIBP1, NCBP1, RAP1GAP2, TLE2, PALM2AKAP2, ALOXE3, URB1, GRIA4, UBTF, RNF157, CTSS, DIAPH2, ARHGAP45, PPP1R12B, SPATS2, SMIM20, RBM6, TOM1L2, PRICKLE3, DNAI7, KCTD21, MECP2, SULT2B1, PTPN3, CCDC183, AKIP1, NEDD4, PABIR3, PARP2, NSMCE2, GSN, PICALM, CEP250, SNF8, NFX1, KIF18B, TIMM8A, KRIT1, GPR39, NUDT5, KIF9, GFPT1, BORCS5, ILRUN, VAC14, SNAP23, PALS1, GSDME, STPG1, DRG2, RNASE7, H6PD, JMY, LTK, SKIC3, HROB, CHRNB3, USP33, DAGLB, TXNRD1, TNS3, TMTC1, SLC16A13, SLC12A3, CHD2, MCU, SEMA3C, TBC1D22B, ARID5B, SDC4, MAPT, MBNL2, TEX14, CCDC83, EPC2, CCNYL1, CDK7, GNL2, HPS5, SCAMP5, SLC35A3, IL12RB1, SRD5A3, BAIAP2L1, SMC3, RCAN3, CMBL, HMOX1, ASCC2, PADI1, ETFB, AP2S1, PPIL3, ITPKC, EIF2B3, MAN1A1, NPFFR1, TOX, SHPK, POLE2, FNBP1L, ADTRP, PLA2G6, TOX2, DGKA, ADK, SAP30BP, VPS13B, PFDN2, C4BPA, WDR31, PALM, HEXB, SLC2A12, NUDT13, LGR4, E2F1, ZSWIM7, MAP3K7CL, ACACB, PRIM1, CSGALNACT1, SPTBN5, EML2, PNKD, FAM222B, HES7, OSBPL10, HELB, PRELID3A, DLG1, C8orf74, TANGO6, DAW1, PLA2G4C, ADAMTS18, PPM1D, HSF2BP, NQO1, SSH2, TIAM2, DRGX, ALDH6A1, SLK, EXOSC7, ST3GAL3, FZD3, POMK, ACVR1B, AFF4, HSH2D, TMOD3, OSTN, CYP51A1, DNAJB4, SCARB1, SPAST, CCDC91, RAB6A, ZNF343, AGPS, RABGAP1L, DCLK2, MBTD1, ALAD, KPNA6, TRIOBP, FRMD4B, ZDHHC7, INHBE, IMMT, DLG5, LNX1, RPRD2, LAMA2, PSD3, CDK5RAP3, HECTD1, MBNL1, FAM219B, DOCK4, DMD, EIF3E, BIN2, UBE2W, RSL1D1, GNAL, ITPRIP, HPCAL1, BTRC, CCN4, CGN, TMC1, QPCT, CACNG6, CDA, ULK2, AP1S3, SSH1, SLC22A5, SOS1, ADAP1, PCYT1A, PHF20, XYLB, ABHD8, TNFAIP8, EXT1, IL7, GABPB2, BSG, ATP7A, CYP27A1, NR4A1, ANKRD11, EFHC1, WFDC3, AGBL4, TEF, ELP4, CRKL, PHYHIP, UBE2E2, HLCS, MID1, GPR153, MOB3B, AHRR, GNG4, USP1, VWF, ARHGEF18, PIGN, ARHGEF37, TCP11L1, COX7B, ADAT2, OGDH, GRIN2D, PLPP7, RGS20, SH3RF3, SNCA, BMPR1A, ITGB5, GTF2IRD2, CYB561A3, DNAH7, ARK2N, AP2A2, TBCE, SQSTM1, SMURF1, B4GALT5, TMPO, RASAL1, KIF1B, LAT2, KDM5B, ZNF717, EIF3M, IFI6, METTL5, SDK2, ATXN2, MAP4, PRKCA, TSACC, NAV3, HEATR4, CYTH1, ENDOD1, RIPOR2, GRAMD1C, CLIC4, ENTREP1, APBB2, COQ5, CACNA2D3, MYO10, MROH8, SPECC1, SEC22B, RAB30, CSPP1, PPP6C, SMAGP, GTSE1, ATG14, CUX2, ITGA11, ARMH3, CYB5D2, DPYSL2, GPR176, ARPC1A, C1QTNF1, CIZ1, LRRC36, CNOT12, ABTB2, NUP62CL, MVP, AHNAK, GNG7, LIMK1, PPP1R13L, C9orf85, PPTC7, SLC1A1, ARHGAP32, C12orf76, PHYHD1, CARMIL1, DAAM1, TJP3, RETREG1, PIWIL2, RHOF, BMAL1, RHBDF2, MFHAS1, SLC5A11, ZYG11A, PLB1, ATP9A, CIB3, PDE3A, PPP2R5E, CDC42EP4, STK40, CDYL, ATF1, BATF, NDUFA1, PIEZO2, TRMT10A, PC, CNOT1, KLRC4-KLRK1, IMMP2L, TFCP2, MTARC1, MDM4, METTL16, UBAP1, ULK4, NT5DC3, COG4, PIAS1, SERINC5, FHAD1, IMPA2, FGF10, CXADR, SMG1, SHF, TDP1, PIK3C2B, ADD1, RAB11A, CNST, SLC9A7, PAFAH1B1, PHKB, NLE1, ZSWIM4, GAPVD1, DENND2B, PIK3CD, PEX6, CPN1, KYAT1, GTF2F2, EIF2AK1, SGK1, PACS1, BID, CDK19, NOXRED1, AFG2A, SMURF2, PFKFB3, SREBF1, KMT2C, HSD17B11, TPX2, EIF3H, PKD1L2, CRTAP, LSM5, SAMSN1, TNXB, DENND3, ARMC3, KDM4C, P2RX4, BPIFB1, OLFML2A, LAMC1, PATJ, C5orf24, DPP9, MYO5A, CEACAM16, VMP1, SLC9C2, LLGL2, SH3RF1, KIF13A, SLC19A2, TBC1D5, GAREM1, CCDC77, CAMK1D, SYNPO2, CD44, NCOA3, RNF13, CACNG3, GALC, EPB41, FN3KRP, BST1, DNM3, SVIL, ITSN1, TNIP1, RNF115, RPGRIP1, EXOC4, AXL, TTI1, PLD1, TSPAN1, GGPS1, PPCDC, C5orf22, MBOAT4, NELL1, THSD4, PRDX1, LRRC2, RAB31, DCAF16, NOX5, CUX1, ANAPC5, SLC17A5, SLC28A3, SGIP1, SHE, KIAA1549L, ANK1, MAP3K13, MAPRE2, HSF1, POLH, CAB39L, FXYD3, DAB2IP, ROCK1, ZC3H4, PKP2, NVL, ZNF609, PTPA, BCAS3, CAVIN1, SBSPON, ARIH2, PKM, AADACL2, ARF4, MIMS1, MECOM, SLC1A3, GATAD2B, SLC39A11, TCF7L1, SMAD3, RORA, CSF2RA, DOT1L, ATP8B1, AMPD3, COMMD7, ABCC1, MAP3K14, PUS10, NR6A1, XPR1, FLRT2, MAP2K1, RALGPS1, RIC8B, ALDH7A1, KCNK1, HORMAD2, SNAPC1, EMG1, SARAF, ZNF100, SMG7, HTATIP2, OVCH1, EDEM2, TMOD1, TTC28, BMERB1, PPAT, NUSAP1, DCAF8, CLIP4, ZNF628, PPIL6, FAM13A, BDKRB1, HECTD4, MCCC1, PARD3, ASAP1, DGKH, LRCH3, PSPH, TMEM67, FAIM2, DEPDC5, DLEC1, SCIN, WSB1, NAE1, PRKCE, LCLAT1, HDIP1, CLPX, APTX, NUDT3, KLHL5, IPO9, FSTL1, DIXDC1, MYO7A, NR1H3, BRSK1, TTC39C, ZNF653, C5AR1, DRC9, YARS1, FERMT2, NUMA1, TMEM45A, FYTTD1, SFXN1, PITPNC1, GALM, STXBP1, THEMIS2, RAD51B, SLC23A1, PSMG3, CDC27, SCARA5, HIF1A, CA6, COIL, SH3GL2, TGM2, DISP1, IHO1, UQCRH, ECI1, CHMP4B, ENC1, C6orf132, WDR88, CNBP, IFFO1, PTPRH, CYB561, STARD9, AP4S1, RUBCN, RUSC2, GRAMD2B, HDAC11, GPLD1, EP400, EVI5L, FOCAD, GNB1, ATG7, PRKCI, ATAD1, CTH, GRIN1, ITCH, AGPAT3, HMCN1, PBX1, CLMP, KNL1, PITPNM3, SORT1, PHTF1, FCHO1, SOAT1, FTCD, POFUT3, CDH7, SLC26A5, TGFBR3, GIPC2, FNBP1, NLN, ADGRG3, SEC63, GARRE1, C1RL, CACUL1, ZC3H3, HEG1, PTPRJ, INTS2, SEC14L1, MYO1E, ADARB2, MYO18B, FDXACB1, RGS3, S100Z, LIMA1, RAB22A, SLFN5, VRK2, TSEN15, LRBA, TPRG1, ATF7IP, FAM234B, SMAD1, RBM47, ABCB8, BCAR3, CTC1, JMJD1C, SYNPO, TICRR, DYM, MKLN1, RTKN2, TMCC1, THADA, HUWE1, PANX1, ANAPC16, IL13RA1, DIMT1, CPAMD8, SLC16A5, CNGB1, CD58, HDAC9, OSBPL1A, TTC16, TBC1D9, NCOR2, DHDDS, RPGR, COA7, SUN3, PAM16, PTGR1, PCLAF, HAL, MERTK, MAST4, PODXL, CREB1, WDR70, DNAH2, MAP3K10, MYOC, STAT5B, ZNF407, CELF1, HENMT1, PDE9A, RNF125, ZC3HAV1, RERE, NOX1, GBA1, KIF13B, SLC39A1, EXOC1, DSTYK, KNTC1, RAD17, PDZD2, SIL1, MICAL3, MRPL48, HSD17B13, ECE1, STX10, FANCC, YIPF6, PDS5B, MEI1, SYNJ2, GFPT2, GNPTAB, SHLD2, EMP1, SH3BP1, SGMS1, SLC71A1, CYRIB, ACTL6B, IQGAP1, CNNM2, GSG1L, RAB14, PTCRA, TRNAU1AP, PM20D2, DIDO1, PLIN2, RCN3, CCDC13, FANK1, COL25A1, EXD1, SMAD6, FBXO17, PDXK, XXYLT1, TMEM156, MEF2A, PXT1, PRR11, FLYWCH2, MOSMO, AMFR, DSC3, FBLIM1, CKAP4, ADARB1, ZSWIM3, NPLOC4, SHROOM3, TSKS, DHFR2, RRM1, PYROXD1, TMEM132D, BSPRY, SLC49A4, USP10, FMN2, LRRC8A, USP13, CDH1, KCNJ15, CUTC, WWC1, WDFY3, DOP1B, CCSER1, USP47, HBEGF, DENND1A, GANC, ACOX3, PRKAG2, MYO16, CADM2, UBE2V1, FLYWCH1, DCST1, CCR9, ACER3, VTI1A, ANKFN1, POU2F1, DNAL1, ATP13A2, DYNC2I1, LGR6, SLC30A10, AKR1A1, BNC2, MARK2, ABL1, FAIM, LOXL2, ARMC7, YWHAE, ROBO1, EFCAB11, ANK3, CTIF, FCHO2, POLR3E, TMEM116, TTC27, MYOF, DHX57, IFT74, RARA, CDR2, ALPK3, IFI30, KIF3B, ST3GAL2, WRN, LDAH, RASL11A, PDE4DIP, IL6R, ASCC1, AMMECR1, CEP350, MCTP1, PEX26, GBE1, SNRPD1, AGBL2, SNX8, PLEKHA6, RNASE4, PALMD, CDH8, SPIDR, TYW1B, SLC3A2, CALD1, CCDC88C, COL4A1, MADD, KCMF1
Column: supp_gad.293324.116_Supplemental_Table_S1.xlsx-Sheet1-Unnamed_9
Caption: Supplemental Material

Paper: PMC5358760
